Paper: PMC7907195 (part 3 of 3)
Source: Rummagene, which extracts columns of genes from supplementary tables. Genes are given as human symbols even where the study used another organism, and not in the table's order.

Column: 41598_2021_84058_MOESM7_ESM.xlsx-Kmeans-Unnamed_1
Caption: Supplementary Information 7
Genes (2305): RUMY2 SERPINB2 TLR3 MYO1F PCDHGB7 ICAM5 KRABD1 MLLT11 TMEM178A PCDHB7 SPINT1 ADGRB2 DCBLD1 TNFSF13B CFAP251 BST2 F11R NR4A1 CDCA3 COL8A1 DPT CCN5 INCENP ADARB1 RIMBP3 KLHL4 EIF1AY BLM ADAM19 FSBP SERPINF1 TMTC2 NETO2 APOD RTKN2 ENPP2 RTL3 EIF4EBP3 SLC15A3 SIM2 KIF20B GSG1 KCNN3 BAALC DDIAS AOC3 BRSK1 NTM NGFR H4C14 NRP2 CADPS VXN EPCAM UCN2 SLC2A1 CSPG4 ELMOD1 FOXS1 EHD3 PCDHGA4 HIVEP3 MYEOV KALRN HSPA6 PTGES TENT5C NRK IL4I1 DCC ZFY GPR75-ASB3 FAIM2 NRXN2 NHSL1 FRAS1 CD36 DMGDH MARK1 GOLGA8M FBLN1 ELAPOR2 FUCA1 CXCL14 NLRP2 CD4 CCDC180 PSMC3IP KRT222 STIL USP53 COL9A2 PODN LIPC SLC2A8 CENPI XIRP1 KIAA0408 IL17RD ESPNL EDIL3 CACNG8 MTCL3 ADGRL3 SPECC1 NFIA SERPINB7 SALL1 PLXNA4 CAMK2A SMIM11 ATF7IP2 PAPPA ROR2 GNAZ ADAM33 SLC9A9 EGR1 IGSF10 APOBEC3G HOXA9 PCSK9 DISP2 MYOCD EDARADD EFEMP1 ADRA2C COL5A3 THSD7A GYPE TRIB3 EHF RUMY4 CORIN SPP1 NEFL EDN1 HOXD8 ZNF423 NSG1 LY6K EML6 LIPH CAP2 HOXB9 COLEC12 CCNB2 NTRK3 KLHDC9 BCL2 G0S2 PLXNA3 TNFRSF10D RASSF2 KIF21B RGS7 PDLIM1 SLC9A7 ANGPTL2 NRROS BCAS1 MEST MASP1 TPX2 SLCO2A1 P4HA3 DACT1 PIK3IP1 CGB5 H2AZ1 B3GALNT1 C14orf132 DHFR IGSF9B POC1B-GALNT4 DPY19L2 ALKAL1 NTNG1 ZNF280B GRB14 SNN SPTB LRRCC1 MMP16 CFAP20DC CLGN LRRC4 FNDC5 DNAJA4 NGEF PDGFRL ABCA1 EMILIN2 TMEM132B ITM2A FRZB PCDHA10 CXCL6 MAP10 MYBL2 CLEC18A TNFRSF10A TENM2 NRN1 EIF3CL ARVCF PRIM1 PLAT KIF15 PCDHGA10 SEMA4G SYCP2 FMO5 AZIN2 AFF3 SEMA3B KLF5 PMEPA1 NAALADL1 ADH6 HOXD3 DAW1 NHERF2 CORO7-PAM16 ST8SIA2 PPFIA2 KRT16 CH25H CDS1 STC1 RPS6KA1 ANKRD30B CENPH ARHGEF39 C10orf90 ADH1B COL14A1 PLK1 NHLRC4 BCKDHA OTULINL MCTP2 PNPLA7 ZNF860 KIAA0040 P2RX1 COL11A1 ULBP1 H2AC25 IL13RA2 CSGALNACT1 SIPA1L2 KRT32 SPC24 KIF5A CXCL5 ITGA3 LOXL4 PCDH10 FAM131B UCHL1 IL11 HYAL1 DHRS3 DNAH10 CLU KCND2 CLSTN2 BMP2 PRG4 KLHL13 DKK1 KRT8 WWC1 FIGN COL21A1 PKMYT1 ZNF667 RNF227 ODAD2 P2RX6 HPGD TAGLN ZNF843 PRR7 MAB21L3 SYT15 LBH CHRDL1 EYA4 PABPC5 M1AP RAD54L ITGB6 LGI2 SHISA3 FBLIM1 CNTN1 LAMA2 PCDH1 ZNF540 RUNX3 AXIN2 OR51E2 NUF2 RAB39B ADAMTS6 SLC25A27 EMP1 ADAP1 MISP SPOCK3 EPB41L3 CEMIP CAVIN2 CLCNKB HS6ST2 LRRC3 ACP5 C11orf87 OTOGL HSD17B14 TBKBP1 CDKN3 ITGA8 CTSK CPNE1 RIBC2 NDC80 PAX8 IER3 NCAPG2 NPAS1 STXBP2 KCNE4 ADGRG2 FOXC1 RASGRF1 PSG4 SEMA5A PLK4 ADD2 TWIST2 EFHD1 SYN1 NHS SLC14A1 CHRNA1 CROCC2 ZNF671 KLF15 FAM167B AKR1C3 ERAP2 CD74 ABAT PLAAT4 ESCO2 SHC3 CCL26 GRIA4 SLC46A3 MTSS1 DDX60 FAM149A IGFBP7 GPR153 COX7A1 EPHA5 NCAPH TRPC6 CACNG6 SLC28A3 CCL2 PLA2R1 CDH10 CGN OLFM1 DNER ADAMTS10 ANKRD33B H3C6 KIFC1 GPSM3 NPIPB2 ERBB4 SECTM1 GRK3 ITGA11 ZNF257 THBS2 SYT16 ST6GALNAC5 KCNJ15 TMEM169 DNAH11 FAM162B KCTD14 EBF3 CRYZL2P-SEC16B PCDH7 TMEM191B PNMA2 C1orf115 ZNF471 KRT34 KCNN4 ANGPTL5 FAM107B TIPE3 PADI2 SACK1H SLC6A4 ITGA9 CHL1 GLYATL2 MMP3 NBEA CPA6 LRRC75A FRK CRYAB TYMS CA12 ADAMTS14 CDHR4 ARSL ZCWPW1 MFAP4 UGT8 MYH14 PHF19 GPAT3 TNNT3 ZYG11A PLEKHA7 CLIC3 RARRES2 GPR87 SRRM3 PTK2B LSP1 ADH1C SLC2A5 GLI1 SLC4A11 BDKRB1 ALX1 EGR3 YPEL4 SLC2A9 SCN3B SULT1B1 CHRM2 KRTAP4-12 ACTG2 QPCT ACAN GPR37 NPPB SHOX2 LCNL1 HS3ST1 DTX3 PTPRF FHAD1 TNXB HLA-DPA1 RCAN2 HOXB3 HOXC11 CTH AKAP12 CIT LINGO1 RSPO3 ITPR1 CCDC190 SSX2IP ZNF154 SPATA18 ZNF69 MPV17L MYORG MYLK2 ADIRF GOLGA8Q TRIM6-TRIM34 UNC13D OXTR KHDRBS3 TNFRSF9 ARRDC4 CFHR1 PKP2 GATD3 PGM5 DYNLT5 IQCN PHACTR3 TTC9 ACVR1C ARPC4-TTLL3 SULT1A4 NME5 NYAP1 HTR2A KCNS1 ANGPT1 SCRG1 CYP3A5 CYP1B1 LMOD1 PNPLA3 SLC2A12 CDH5 NPFFR2 B3GALT2 CORO1A PLEKHA4 AGTR1 NFASC TSKS SLC38A11 HECW1 NEDD4L ITM2C CELSR1 B4GALNT1 CDIP1 GABRB3 RGS17 SFMBT2 UHRF1 PBK KNTC1 RGS7BP FBLN5 CLDN11 CRYBG1 SORCS3 GDF5 COL18A1 WLS MAGED4 GALNT12 NUTM2A GRPR GHR TM4SF1 SCIN CDCP1 C11orf96 PCDHB13 C3orf70 CPE ICAM2 NLGN3 HOXA10 FOXQ1 GPR183 CD200 SULT1A1 HACD4 KATNAL2 FGF13 TLCD4 PTPRH AUNIP SLC38A5 UNC13A EHD4 MT2A SFRP2 KIAA1549 ZNF660 PKP3 PNP LUZP2 FKBP5 PLXNC1 SNAP25 SHISA2 FLT1 TTK TRIM7 GASK1B APOBEC3D SYNGR2 TNFAIP6 COL15A1 GAS2L3 COL4A5 PAX6 NALF1 CCNJL NCAPG CDK1 IFITM10 RIMS1 IRF4 GPSM2 HOGA1 KAZALD1 ISYNA1 MTURN MSI2 UTY PCDH20 ARRDC3 KRT80 SLC8A1 SIK1 RRAGD KDM5D DAAM2 ST14 PRSS35 NRXN3 SPARC U2AF1 ZC3H12B HOXC4 PPP1R13L FRY RRM2 FRMD4B RHBDL1 PTGER2 ITGA2 CSNK1A1L SETBP1 LIMCH1 HOXD9 FOS MSC VTN LCN2 TGFBR3 ADGRE5 LRRN1 C19orf33 MYLK POTEF WHRN IFIT2 BIRC5 SMC4 GCOM1 UBE2C F2R PCDHB8 BATF3 HOXD4 OAS3 ADGRG1 CALD1 SYNPO2 C1R GBP5 MX2 SEMA3F ADAMTS13 KIF18B HTR7 TRIL ACTC1 BAIAP2L1 PITX1 TBC1D3I OLFML2B PTGDS S100A1 SOD3 SHTN1 SACK1D SPTLC3 OPCML PANX2 MATN3 TMEM119 FAM221A RARRES1 UGT1A10 RAP1GAP2 DMRTA1 TBC1D8 CKAP2 AKR1E2 CNTNAP3C PRR5L SLC1A7 PRC1 NKX2-6 ZNF595 CDCA7 CST1 CTHRC1 IL34 RTN4RL1 SFN MAF TMEM130 MYH11 ZNF90 GPR4 ADCY2 PTPRN2 TNS4 SEMA6B SLC24A3 INSC SLC7A14 ADAMTS4 MYPN RASIP1 TMEM100 PLCE1 PRCD IRX5 DLX2 CSF1R PTCH2 PSMB9 DDIT4 PSG1 SAPCD2 HSD11B1 PTPN3 ILDR2 GAP43 PTPRB OCIAD2 GLYATL1 RUNDC3B ANO3 ADAMTSL4 FGF11 SGCG GJA1 ANKRD1 AGAP2 SERPINE1 ABCA10 TPM2 ENTPD1 ZNF804A ZNF415 ARHGEF5 COL4A6 GPR63 ZIC4 IL6 MGP IRAG1 CGB8 SLC16A3 PPM1H OSR2 ZFYVE28 IDO1 SPRY1 ANK1 RACGAP1 CELF6 ADGRG6 NAALAD2 RHOU SOX6 IL20RB NOX4 MOV10L1 DNHD1 SLC13A4 APOL4 DHRS9 LRRC17 CACNA1H FIBIN PAPPA2 XPNPEP2 TNFSF9 RHBDF2 UAP1L1 AGT KCNAB1 KIAA1671 ARMCX2 HJURP PRAG1 SULF2 ZFHX2 NRGN CCDC3 EPGN TMEM192 ARHGEF4 PTCHD4 EZH2 ABI3 CDKN2B COMP SPESP1 FOLR3 STX11 RBM14-RBM4 WDR62 KCNC4 ISL1 HOXA11 TSPAN13 SIX2 CLCNKA C5 LYNX1 FLG TOM1L1 EVI2A REXO5 CYS1 C1orf116 RGMA DSC3 CASS4 NYNRIN E2F1 GEM CDKN1C CDC50B SCD VCAM1 CHN1 FGFR2 CAND2 SCARA3 CTSF CKS2 PODXL2 AKR1C2 PIGY ZNF681 SCN3A SCAND3 NEXN COLEC10 TLE4 IL16 TNFSF15 ST20-MTHFS ST8SIA1 GTSE1 ID4 MGAM CDHR3 HHEX TRIM61 GNGT2 USP9Y ANKRD6 NPR3 CLDN4 ROBO3 MPP7 ADAMTS3 CARD16 TAMALIN CD34 AQP3 H1-2 KRT24 FANCI KCNK1 SHANK2 SKA3 PLAC9 PI16 MUC4 RIMBP3B SFRP4 MN1 GBGT1 SLAMF8 KY RASGRP3 FGD4 CYP2S1 PROB1 UCP2 PABPC3 RTL9 HAAO SLC16A14 RCAN1 STEAP1B PLBD1 MYBL1 HPSE IFIT3 CENPV PRRT1 NEK2 RMI2 ADGRF1 SCN5A LRRIQ1 DNAAF4 RASA4B MND1 C2 RNF152 FOXG1 EIF2S3B SLCO4A1 LOXL3 EMCN NPR1 ABCC3 CARD11 RIPOR3 DCN LAD1 PCDHB10 MKI67 CSF2RB FABP4 OXCT2 LIAT1 ADTRP MPZL2 CCNF FIBCD1 SRGAP3 PDE4D PTGFR NKX3-2 ASAH2 LRMDA VSTM2L PTX3 KCNMB1 LZTS1 ALDH1A2 NOTCH3 GJA3 MXRA5 SULT1A3 CDCA5 STMN1 KIT ZSCAN18 EN1 PLA2G15 A4GALT TDRP RGS5 TGFB2 AP1S3 MPZL3 MAFB IGFN1 AKAP19 SERF1A FAM107A TNFAIP2 RTP4 TBX15 PLK5 MROH7 KIF26B GP1BB CYTL1 GRIP2 KCTD8 PAPLN ORC1 BIRC3 MMRN2 MALL SORBS1 CXCL1 INMT ASPN AMPH HAS1 IGFBP2 BMP6 CDIN1 PLA2G2A EMB BTG2 MCF2L ASF1B TBX18 CXCL3 HSPB7 DTL LRFN5 ZC4H2 FSTL3 SLC7A5 ATP6V1G3 LYPD1 EFNA5 LURAP1L ABCA6 EPHB3 LAMA3 PIMREG SPTBN5 ARC SLC46A1 GALNT18 TSPAN8 CRIP2 MELTF ST6GAL1 ZNF33B PTPRZ1 NCAM1 PPP1R14C TTC29 DYNC1I1 ESYT3 MGARP XG ACADL LUM HOXC6 CHI3L1 CYFIP2 IFIH1 HCFC1R1 HOXB5 SPON2 HOXA1 CEP55 DOK6 SLITRK5 LYPD6 EDA ITGB4 CCDC144A KLF4 CCND1 FRMPD1 SUCNR1 ZNF521 NPY4R2 KCNJ12 LMNB1 ISM1 MITF MMP11 SEMA6D CEMIP2 NALCN SFRP1 RASGRF2 CACNA1A TNNT2 GPAT2 GABBR2 SGO2 LRRC7 BEX1 ZNF704 PCDH19 IL22RA1 SH2D5 RAI2 MTMR1 GATA4 HOXA5 IQGAP2 HTR1D TYMP CSDC2 KCNH1 PCDHGA5 MCOLN3 MMP23B SLC1A3 LTBP4 PRTG REEP2 FOXM1 CCDC120 C11orf52 THSD8 PPP1R14A ADAMTS19 TOR4A PTGS2 TRMT9B HOPX TNIK CCDC40 SINHCAF CXCL8 HAS2 TUBB2B TFPI SKAP2 GPR68 AR CRISPLD2 TDRD1 ATP8B4 GK ADRA1D ENPEP CTSH BRCA1 LYN PLEKHG5 SLC16A9 ADGRF5 TNFRSF25 TMEM191C SOX11 FMNL1 FAM180B ANXA8 TCF21 CDKN2A SYT1 SLC4A3 LGR5 ERG SBSN CFD ADGRD1 SYNGR1 CELSR2 TMEM132D ANGPTL4 NFE2L3 RNF212 FGFR3 RAD51AP1 SLC7A7 SOCS2 GRIA1 ANKH ZNF630 THBD SAMD12 TMEFF2 OMG CES4A ATP8A2 BDH1 RAET1E OMD EDNRB ARHGAP22 WDR17 HLA-DPB1 APBB1IP FOXF1 KIF2C DEPTOR NHSL2 ARHGEF35 CASP10 IFI44L PTER TP53I11 TMEM71 PTPN20 HOXC10 HS3ST3A1 TRIM73 PPP4R4 KIF4A BNC1 PRPH2 ATP6V0A4 ABI3BP HR KIF18A C4BPB LRRC15 OLR1 TMEM132A PLCB4 DEPDC1B CENPW FAM89A INHBA DGAT2 TMEM35A ADM CCN2 PPIAP40 PDE11A SLC45A4 ARHGAP6 PLEK2 ANKRD29 ARHGAP25 HOXA2 CYGB PRSS3 CENPF CCDC81 SALL2 GAS6 SLC7A8 B4GALNT2 MSX2 HENMT1 SAMD11 RENBP SLC25A29 DNM1 BCHE ITGB1BP2 PLAC8 TCN2 ZNF608 KLHDC7B MST1R LFNG NOSTRIN PPME1 SGIP1 UBE2T JUP SYNE2 TRIM29 TSPAN11 LRRTM2 CTPS1 LYPD6B PLPP3 JPH2 PRR4 TRAM1L1 SCG5 DLL1 RASSF7 TFAP4 JCAD PCDHGA12 SLC39A8 PRR11 MKX SCG2 EGFL7 PAWR APOBEC3B ADORA1 COL22A1 LHX9 OPLAH DNM3 CNKSR2 PRICKLE4 SMIM10L2B AMZ1 HHIPL1 OLFML2A ZNF682 CORO6 LRRN3 NEDD9 MYOM3 FCGRT MAL2 CPT1B PTGER4 CTTNBP2 EPHA3 CDC20 ANO4 AURKA RARG PLXNB3 PABPC4L CDCA8 MFAP3L NXPH3 TMEM26 DTNA GALNT5 GBP4 PHEX RASGRP1 SLC45A3 ACKR3 PTHLH HCLS1 HLA-C SLC40A1 TM6SF1 SALL4 PDE5A PALM PCDHB12 ZNF662 TOP2A ULBP2 ZSCAN31 SLC29A2 SGCA HMMR MATN2 HASPIN KLHL30 ANGPTL1 FMOD RFX8 CLSPN MAP3K9 IRX2 FANCD2 NEBL ANPEP KRT18 ZBTB46 CBARP ST6GALNAC2 RFLNA CRYM GMNC C5AR2 PRR15 WT1 POC1A CAMK1D AADAC WNT9A IL33 PPP2R2B PLCL1 F3 PRSS21 SCN2A TGM2 ASPM CHST1 ZG16B GAL GALNT13 CHST6 COL25A1 CEP128 HTR1B FANK1 IL12A SHROOM2 CLDN14 ADORA2B OSBP2 TFPI2 FBN2 LAMC2 PNMA8B PSD4 TMEM200C GCNT4 PLD5 MILR1 FOXE1 EYA2 EGR2 NEO1 MYOM2 TM6SF2 ADH1A ZNF135 GLI3 TIMP3 CHURC1-FNTB AKR1C1 KRT7 LAMA1 CENPU KIF20A CREB3L3 METTL27 CATSPER2 DHCR7 POMZP3 RBM20 GBX2 CDH18 SLITRK6 MAD2L1 ATAD5 AGR2 RAMP1 STOX2 NOVA1 RAET1G AARD GPAM PLPPR4 SYNPO ANO1 IL1R1 ROS1 PRELP TLE2 CCN4 PCLAF ESAM BIVM-ERCC5 PCDHGA3 ATRNL1 NKX2-3 TCF7 GAREM1 ICA1 PROS1 PNPLA4 ZNF367 SLC17A9 CSTA PGBD5 STC2 GPR155 DPP4 OGN CLMB RGS4 SLC6A15 DMD QPRT CNNM2 NEURL1B ERFE DPF3 ZKSCAN7 TMSB15A TNFRSF11B FAM20A LRRN4CL TRHDE CTXN1 BBS1 CXCL12 SORCS2 TACC3 ADRA2A CRELD1 ARL4C TRIP13 PAX9 RAMACL SHROOM3 TRIM14 ANXA10 A2M PIP4K2C ESR1 TMEM158 CDC6 PCDHB16 ESRP1 PRKG2 POLR2J2 SYK ENPP4 PTGIS URGCP-MRPS24 ACE EPHA4 TACSTD2 PDCD1LG2 PARD6G KIF17 IL32 MEOX2 SYT7 PLA2G5 EEPD1 DGKI IL33R ITGB8 DACH2 NLGN4Y LRRC73 CNTNAP3 KCND1 FBLL1 CGNL1 APOL3 MAB21L2 CFH PVR C16orf89 TNFRSF10C MUSK LTBP1 CYBA PRKAR2B TPD52 AKAP3 SPINT2 CCDC188 ARHGEF25 FBXO43 KCNQ5 F10 AMIGO2 MYEF2 CYP19A1 STK33 HUNK SEMA6A DKK2 ISLR LMO3 CCNB1 OSBPL10 TNFRSF8 EPB41 BEND7 OBSCN ARHGAP28 PTK6 NMNAT2 TNFSF10 ALDH1B1 COL3A1 RERG MCM10 RIPOR2 PODXL PTGES3L-AARSD1 OAS1 PARP12 LRIG3 PTPRE MFSD2A IGFBPL1 IL1B CLDN1 TRPA1 ZNF492 LRIG1 DUSP8 SLC7A2 E2F8 OIP5 H2BC21 EXO1 PLEKHA6 THSD7B HGF DEPDC1 CRABP2 AQP1 GAS1 CDH6 RIMBP3C PRX CTSS RTN1 KITLG DLGAP5 PCDHB9 ARMC9 APBA2 SPRN E2F7 FCGR2A MEDAG COL4A2 ARHGAP11A HBD GJC2 TBC1D3G MAP6 HTR2B MMP7 DCLK2 KLF8 MAP2K6 TSPOAP1 ANLN SEMA3A IGF2 SNCAIP GDPD5 CENPM NAP1L3 HRH2 AGRN NTRK2 PCDHA7 GFRA1 SNED1 SEMA3D PROSER2 TPK1 KBTBD11 PHOSPHO1 ACTR3C CHST7 CBLC KCNT2 PDGFRA SGO1 CCDC110 CILP2 TMT1A CGREF1 PTPRD CITED4 SH2D3A SLC1A2 LDLRAD4 PENK ASPA GREB1L KCNQ3 FLT3LG C3 TNNT1 TSPYL5 CCDC85C LAMA4 ZNF709 PDGFA STARD5 CD14 CENPS-CORT CNTNAP3B TBC1D3D SPAG5 TEX15 PTTG1 DPYSL4 IL1RAPL1 GIPC2 CCND2 PDE3A CSF1 PCSK5 FBXL16 LPAR1 ECM2 NUTM2B WNK4 SLC25A21 CNN1 TICRR TCF19 CELF2 PGF PCSK6 VAT1L CKAP2L PRR29 ART4 TENM1 KRT27 PTGS1 AJAP1 KCNJ2 SIM1 RUMY3 H4C8 STON1-GTF2A1L RGPD1 PLGLB1 PHKA1 WNT7B ACKR4 CD72 NPIPB6 BARD1 SH3BP5 GALNTL6 DCHS1 GJB3 GLRX SORBS2 LMO2 TGFBI NLGN4X CASP1 NPAS3 STON1 ACTA2 MECOM PCDH18 RIPK3 FLRT1 SERPINA3 STEAP2 SLC2A14 PCSK1 NEDD8-MDP1 SEMA3E PCSK1N ABCC2 FA2H OR2W3 TRPV3 ADM5 MELK PPL RAVER2 EIF4E3 HBEGF NPIPA3 CKB MICAL2 ENPP1 ANO2 CAPN3 BCAM CIP2A ETV4 ABCB1 AFAP1L2 KIF23 TMTC1 CFI UPK3BL1 CLEC14A CTAGE4 COL7A1 COL10A1 SMAD6 FOSB VWA5A VWF PPP1R3C PRRX1 HOXA3 MTFR2 CLEC2B ADA2 GPC2 KNL1 ASIC3 ZNF853 MAN1C1 CRACD MYOC P2RY6 DAB1 TMPO ZNF578 NPIPB15 MAPRE2 S100A14 TMEFF1 ID1 ANK3 PWP2 ITIH3 TOX CXCL2 BANK1 BOC TRIM74 HTRA3 CCDC68 CMKLR1 NUDT4B AURKB JUNB TIMP4 POTEE SKA1 STK32A EPPK1 GREM2 CDC45 BRIP1 SERPINE2 HOXA4 NCOR2 TFAP2A CYP27C1 CDKN2C KRTAP2-3 CDON MAML3 CALML4 CRIP1 ETNK2 RBP1 ICAM1 LTC4S JAG1 SEZ6L2 VWA1 SPOCD1 PLXDC2 PRDM16 HTR1F XKR6 CLCN5 FHOD3 NUP210 ATP8A1 ALS2CL ISLR2 SYNGR3 ADGRL1 GRIN2A GIPR LDLR EIF5AL1 SERPINA9 CD274 EBF1 MUC20 RASGEF1A CYB5R2 CD55 ALDH1A3 DOCK8 DTX4 PDE10A DNAJC12 HCN1 DRP2 CLEC3B VIT RASD2 SLC29A4 EFCAB13 PDPN ALDH1L1 NUDT14 ELFN1 FBLN2 NUSAP1 CYP11A1 CHST15 FOXO1 SCARA5 PTN KRTAP1-5 ATXN7 MYCT1 H2BC12 TRABD2B PLOD2 FKBP1C EFNB2 C1S PSG2 GSTT2 OSR1 DIRAS1 PIP5KL1 IL17RE B4GALT6 PLEKHG4B NECTIN4 UBASH3B GUCY1A2 KRT13 HOXC5 ATP7B APCDD1L SDK1 NRG1 CENPA CCN3 GIPC3 ALDH5A1 PALMD ZNF284 IQGAP3 RPP25 ATOH8 HYDIN KRT14 ASS1 DMKN COL4A3 IL6R EEF1A2 ADAMTSL1 EXPH5 PID1 ACTBL2 CADM1 GPX3 BACH2 KCNS2 CDC42EP4 RAB11FIP1 NSD2 PM20D2 EVI2B TINAGL1 PCDHGB1 ZNF385D IGF1 KIF1A PLAU PLCL2 CACNG7 TEX35 CSMD2 SDR42E1 RAB7B SHBG FAM184B DDX3Y GMPR CFB IRAK3 HFE LITAF ENOX1 CDC25C PDE1A HIPK4 PACSIN3 ASPHD1 CENPE CTSE TERT ZNF280A CNNM1 MACC1 PAOX DENND2A TRIML2 CUBN LCP1 SMO GLB1L2 ABCA8 CABCOCO1 TSHZ2 NCF2 H4C15 GRIK2 ST6GAL2 MAP7D2 FNDC10 USP18 ROBO2 SELENBP1 ADAMTS1 ANGPT2 IGFBP6 FNDC1 ROBO4 SLC38A4 MYH10 PLEKHA2 NME1-NME2 CHN2 USP44 PLXNA2 ELOVL2 PDGFD OLFML1 ERCC6L HSD17B6 SELENOP L1CAM ZMAT1 LRRC61 AS3MT PILRA POLQ LRRC8B MSR1 SORT1 PIK3AP1 PKNOX2 C4A HMSD THNSL2 ADCY4 TGFA GNG4 GATA3 GABRA5 SLC27A6 MEIS1 ST3GAL6 GRIP1 TK1 F2RL1 KRT19 S1PR1 PGM2L1 SLC49A3 GPNMB MOXD1 CDCA2 CPZ SLC6A17 SHROOM4 CRLF1 MTUS1 RAB3IL1 RALGPS2 PBX1 ACVR2A EMX2 MEIS2 PLAAT3 TFEB TSPAN18 PLCH1 SYNE3 ARMH1 FEZ1 CGB3 OSCAR S1PR5 DISC1 MME ZIC1 SMOC1 CDK15 DLX1 LIPG RGS20 STMN2 TMEM121 GLIPR1 TRPC4 MYOZ2 THBS1 SLC4A5 ANKEF1 BAMBI JAM2 TMEM217 GYG2 MMP1 KISS1 NXN NEIL3 MMP15 ESPL1 ARHGEF28 IGF2BP3 LTK ANKS1B EPHB2 PRUNE2 HRH1 PTGER3 OAS2 IFI35 GLB1L LGR4 EPHX1 COL4A4 CKS1B KCNG1 C5orf46 GDA MAGED4B CCDC85A SIGLEC15 GPR156 PTPRO NOG NDUFC2-KCTD14 EPAS1 KIF11 EME1 WFDC1 COL4A1 C1QTNF1 CACNA1G WNT11 SH3RF2 ISL2 CLDN7 FABP3 S100A4 CIITA PDLIM3 B3GNT3 PLPP2 HMGB2 RASA4 OSTN CALB2 TUBB2A GSTM1 DIO2 TNS3 NMRK1 BDKRB2 DNAJC22 RGS2 DMC1 FBXL2 PLCG2 ABCG2 ZNF385B ARHGAP27 TRPM3 KIF14 MUC5AC NR2F1 MSMO1 F2RL3 ABCA9 HMCN1 ADAMTS9 FLRT3 PLK2 SHMT1 BUB1B BGN P2RX7 ANXA8L1 CLIC2 C1QTNF2 ALDH1A1 CREB5 ENC1 PLA2G4A EXTL1 RGPD5 KCNC3 GDNF MEX3B ADAMTS12 APCDD1 TPPP3 HSD17B1 ALPL HAPLN1 IFI27 IMPA2 COL6A6 GDF6 FZD1 STYK1 LRATD2 HS3ST3B1 WNT2 SPTBN4 MOCOS INA FOXP2 CAMK4 LIF SHCBP1 ADAM12 KIF13B GABRE TROAP CDRT4 CD24 FHDC1 CDH2 TMEM52B GPR65 SLC6A6 NEFM GINS2 ARHGEF3 IL7 C8orf34 CPA4 GAS7 RPS4Y1 LAMB3 AGAP9 MYRF CRISPLD1 TNFRSF21 H2AC18 GSTM4 RNF17 CHAD PPM1L SYNPO2L GALNT6 SLC37A1 LIN7A DLGAP1 ECHDC3 CCDC69 TBX5 TGIF2-RAB5IF RAD54B FRMPD3 ITGB7 IRX3 FAXDC2 PTPRN PCDHB14 INHBE CHRD CD163L1 CNTN3 UPK1B TPM1 TIPE1 KCTD12 ADAMTSL3 VSIR L3MBTL1 AREG PPARG BRCA2 ST6GALNAC3 EPDR1 ZNF883 COL13A1 TSPAN2 ELFN2 NACAD STAP2 FXYD1 PCOLCE2 ERBB3 RDH10 SELPLG BUB1 ZNF711 RASSF9 PCDHB15 EGFLAM RGS16 FGF9 TOX2 CLMN FGL2 CPXM2 LEF1 RAB27B RNF180 DCLK1 XKR5 DYSF GINS4 SYPL2 CSRNP3 PARM1 IGSF1 MAPK10 SLIT3 SCUBE3 NFIB PLA2G4C LAMA5 ZNF320 ISG20 ELF3 FGF16 CEACAM6 SERPING1 PIANP TNC CCNA2 POSTN MAMDC2 SYNM SCAMP5 WNK3 CHMP4C SLC27A3 ADAMTS5 PLCD1 TMEM25 FGF7 DCLK3 H2AC6 PLPP4 CNTN5 MFGE8 GBP2 PIEZO2 SAMD5 C3orf80 PLXNB1 DSG2 GPRC5B ATL1 ANOS1 PECAM1 SNCA IRX1 TRIM58 SPC25 IGFBP5 NREP INSYN1 TFR2 PAK3 PCDHA4 EPHB6 NLGN1 SVEP1 TMOD1 FIGNL2 RAB3A LRRC34

Column: 41598_2021_84058_MOESM7_ESM.xlsx-Sheet1-Unnamed_0; 41598_2021_84058_MOESM7_ESM.xlsx-Sheet1-Gene_symbol
Caption: Supplementary Information 7
Genes (21): COL4A2 BGN COL11A1 TPM1 TPM2 IL11 HAS2 IGFBP7 ITGA3 COL7A1 IL6 MMP16 COL4A5 COL4A1 IL12A ACTA2 SPARC TAGLN COL15A1 COL8A1 COL18A1
